Paper: PMC9578337
Gene lists read by software from the paper's tables and supplementary files (Rummagene). Names were converted to human gene symbols, whatever the organism studied; row order is not kept.

Column: fimmu-13-950275.nxml--Cytokine_affected
Genes (6): IL10 IL13 IL17A IL4 IL5 IL6
